Paper: PMC7869577
Source: Rummagene, which extracts columns of genes from supplementary tables. Genes are given as human symbols even where the study used another organism, and not in the table's order.

Column: oncotarget-12-209-s002.xlsx-All_Samples-GeneDiff-Unnamed_2
Genes (20): ARHGEF9 CACNA1D COBL FGF14 H2AC13 H2AC15 H2AC17 H2BC15 H3C11 H3C14 H3C15 H4C11 JPH4 LEKR1 MMD MPPED2 NT5DC4 PRKCE USP11 ZNF19

Column: oncotarget-12-209-s002.xlsx-All_Samples-GeneDiff-Unnamed_6
Genes (20): ABAT ARHGEF9 BUB1 CDCA5 CES4A CFAP70 CRY2 DLGAP5 EPHX2 H2AC13 H2AC16 H2AC17 H2AC18 H2BC17 H4C13 HOOK1 KCNK3 MKI67 RSPH14 SATB1

Column: oncotarget-12-209-s002.xlsx-Carcinoids-GeneDiff-Unnamed_2
Genes (20): AHSG AP4S1 CXCL13 FKBP6 FZD8 GRAMD1C HS6ST2 KLHDC7A LRMDA MUC3A OR4F17 PRKCE RALGAPA1 SLC22A11 STRC STXBP5 TAFA5 TEX101 USP11 VSIG2

Column: oncotarget-12-209-s002.xlsx-Carcinoids-GeneDiff-Unnamed_6
Genes (18): ASCC2 BBS4 CNFN F12 FAM186A H2AC13 H2AC17 H2AC7 IQCF3 IQCJ NPAS2 OLIG1 PITPNC1 POTEF PTPRF SATB1 SEC22C TRIM50

Column: oncotarget-12-209-s002.xlsx-LCNEC-GeneDiff-Unnamed_2
Genes (20): ATRX CDON CIMAP1D CLC ELAVL2 FAM131C FAM209B FCN2 GC KDM6A MNX1 OR5K1 PAX7 PRB4 RBM14-RBM4 RERG SMC1A SYCP2L VWA2 ZNF425

Column: oncotarget-12-209-s002.xlsx-LCNEC-GeneDiff-Unnamed_6
Genes (20): ARID4B ATF7 CCDC183 CMTM2 CRISP3 DKK4 DNAJC12 DNMT1 EFCAB5 FBXO24 GGT7 HNF1A MSMB NFE2L3 PILRB RAX RPGRIP1 SLC7A8 SYT13 ZSCAN10
